Source: Rummagene, which extracts columns of genes from supplementary tables. Genes are given as human symbols even where the study used another organism, and not in the table's order.

Genes (34): GCC1, USO1, FAM114A2, TBC1D9B, STAMBPL1, COG7, COG1, TMF1, TBC1D16, ARFGEF3, BICD2, INPP5B, COG4, VPS41, SNX29, VPS33A, BLZF1, COG3, BICD1, GOLGA2, COG5, GCC2, CCDC186, ICA1, PICK1, TRIP11, GOLGA4, COG2, COG8, COG6, VPS11, VPS39, VPS18, TBC1D25
Column: elife-45916-supp5.xlsx-Rab2QL_comparison-Unnamed_1
Caption: seem highly likely to be valid (Gillingham et al., 2014). All values are in **Supplementary file 5**  Coverage of previously reported effectors of mammalian Rab2A and Rab5A by MitoID and S2 cell affinity chromatography.Previously reported effectors for mammalian Rab2 and Rab5 are listed along with their coverage by MitoID and by a previous screen for Rab effectors based on affinity chromatography of Drosophila S2 cell lysates (Gillingham et al., 2014). Additional tables show for the MitoID interactions the comparisons of LFQ intensities and the WD scores as in Supplementary file 4. This illustrates typical such scores for bona fide effectors. The FAM71 family (also called the GARI family) have also been reported to bind human Rab2 (Fukuda et al., 2008). However, this interaction is specific for Rab2B and not the Rab2A used for MitoID, and the family is only present in vertebrates, and so it is not included in the comparison. Excel (.xlsx) file

Genes (41): TBCK, FHIP1B, RBSN, VPS18, VPS8, RABEP1, BLTP3B, PPP1R21, INPP5F, TBC1D15, RUFY1, INPP4A, VPS33A, PIK3R1, RUBCN, RABEP2, EEA1, HOOK1, OCRL, UVRAG, FHIP1A, RABGEF1, WDR7, BECN1, INPP5B, APPL1, PIK3R4, APPL2, CCZ1, ANKFY1, VPS11, OSBPL9, AKTIP, RELCH, HTT, NRBF2, PIK3C3, VPS45, VPS16, RMC1, PIK3CB
Column: elife-45916-supp5.xlsx-Rab5QL_comparison-Unnamed_1

Genes (24): GCC1, BICD2, GOLGA2, TBC1D9B, ARFGEF3, TBC1D25, CCDC186, RAB2A, INPP5B, USO1, STAMBPL1, ICA1, FAM114A2, GOLGA4, PICK1, BLZF1, BICD1, TBC1D16, TMF1, TRIP11, GCC2, COG4, COG1, SNX29
Column: elife-45916-supp5.xlsx-Rab2QL_known_effectors_plot-Unnamed_0

Genes (36): NRBF2, RUBCN, HTT, BLTP3B, VPS18, VPS45, TBC1D15, ANKFY1, RABEP1, EEA1, HOOK1, VPS33A, RABGEF1, RUFY1, TBCK, OCRL, APPL1, RBSN, WDR7, INPP4A, INPP5F, UVRAG, OSBPL9, VPS8, RELCH, RABEP2, FHIP1B, BECN1, VPS16, PPP1R21, PIK3R4, VPS11, PIK3C3, INPP5B, FHIP1A, APPL2
Column: elife-45916-supp5.xlsx-Rab5QL_known_effectors_plot-Unnamed_0

Genes (897): RPL38, LONP1, MRPS12, PRSS3, IGF2R, MRE11, EEFSEC, RPS8, DVL1, HSPD1, COPB2, ABCD3, BNIP3, NOTCH2, SMC4, PEX19, ARGLU1, CISD2, TANC1, RPAP3, ARHGEF11, EPHA2, SEC63, RPL28, OSBPL6, RAC1, CYB5R1, FAM135A, TTC28, ARFGAP1, SLC1A3, PRKAR2A, PRKDC, PPP1CC, BRD7, SUGT1, XRN1, CEP78, PLA2G4A, AMER1, AKAP9, UBAP2, GCN1, ACACB, CDCA3, OSBPL11, ACAT1, FASN, RAB11FIP5, TOMM22, TCERG1, AMOT, FAU, OSBPL8, AFDN, KTN1, ZC3H11A, MAVS, HSP90AB1, HNRNPU, PCNA, WIPI2, ARMCX3, RPS11, CNN3, TUT4, ARHGEF2, DHRS7, MYH9, TNRC6B, SEC61B, MTDH, TUBB4B, RNASEL, RAB1A, CDC42, DDX3X, RPL37A, TARS2, BCAS3, PTPN14, NUDCD3, NOP16, NASP, FAM91A1, CBR1, PARD3, ARHGAP31, GAPVD1, PTDSS1, GPAT4, MAP4, NSA2, SYAP1, PRXL2A, ZNF281, RRP12, PRDX2, ATP5F1B, ITSN2, NTPCR, LRBA, TYK2, BUB1B, ANK3, DVL2, MAP4K4, DHCR7, MDH2, GARRE1, LARP4B, RPL31, EIF5B, VEZT, AHNAK, COPA, RPLP0, NAT10, EXOC1, EPB41L3, AHNAK2, DBN1, ARHGAP1, PAK4, PRPF6, CYB5A, TOP1, NKAP, UACA, RPS15A, INPPL1, SNAP47, CCT3, ALMS1, DNAJC7, MCCC1, ERC1, IQGAP1, RPL12, BBX, CRK, MTHFD1, ESYT1, GNL3, SEPTIN9, EIF5, PEX13, NUDC, HSPA6, C11orf98, MYO1E, NME2, PFAS, WDR41, PC, CHD2, LRRC57, RPS6, ROCK1, MTX3, TRIP11, BCR, BCL2L13, BOP1, SLC7A5, UNC5B, PDXDC1, TANC2, PEAK1, GCC2, RAB5A, USO1, NOL9, TEX2, EHBP1, CBARP, PEX11B, DDX10, RPL14, CCDC88A, RUVBL1, RPL27A, VDAC2, RAD50, C2CD5, C1orf35, CKAP5, PDCD5, SLC6A15, DDX17, UNC45A, TRIM9, MYO9A, ARHGEF12, PTPN13, CORO1B, DOCK11, NONO, UBE4A, PDAP1, NUCLEOLIN, H1-10, U2SURP, LDHB, H1-5, CPT1A, RAB3GAP2, CHD6, EZR, DHX29, EXD2, ANKRD11, HSPA8, PLEKHG1, RAB2A, TMEM87A, ELAC2, CISD1, CHERP, LUZP1, PLEKHF1, NUMB, CHCHD3, FAM114A2, TUBB, LLGL1, GAK, RPL29, CCT5, DHX15, TNK2, NACA, DST, SNX9, PEX1, RPS13, EPS15, TIPRL, RHOT2, NOC2L, SLC38A2, PABPC1, LYAR, TTF1, PREB, HSD17B12, DOCK7, RALBP1, ARFGAP3, EXOC4, PCCA, H4C1, ADD1, STAT3, CABLES1, SCYL1, SEPTIN7, ITGB6, DOCK9, PCNT, YEATS2, VAMP3, DSG2, JPH1, MIGA1, EIF2B5, RRBP1, GTPBP4, RAP1GDS1, CYB5B, FMNL3, FAF2, RBM26, ETFA, DHX16, STIP1, MYO6, SNX2, ALDH3A2, ARPIN, RPL7A, RAPH1, GORASP2, ARCN1, RPL23, AP2B1, TUFM, SLC25A3, CKB, PPIG, SHKBP1, CTTN, CCT8, PICALM, PHGDH, RPL19, TOX4, KCTD3, PES1, SLC25A22, RAB6A, AGTPBP1, ABCF3, RPS12, KIF5B, PIP5K1A, ANKRD26, PIK3C2B, NOC3L, HELLS, SRPRB, UTRN, NUP155, PLD6, TDRKH, RASAL2, DMD, CRKL, RANGAP1, VCL, WDR44, SLC12A7, RAB13, MSH6, ADAMTS1, TLN1, EMD, PGRMC2, AURKAIP1, RAB7A, PRP4K, TCP1, SND1, TJP1, NPLOC4, UBA1, NCAPD3, PKN2, SFSWAP, RPS24, GULP1, CAD, DIS3, ABCC5, CPD, STX5, ARHGEF6, RPS29, PLCH1, EPB41L2, DPYSL4, SNRPE, CTPS1, DDX24, PCK2, CUL4B, ATP1A1, DDX18, CHMP5, AASDHPPT, CPSF3, WASL, POLR2B, SYNE2, AP3D1, SNX1, THOC2, NPM1, ACTG1, ACACA, SMG7, FERMT2, CCDC59, VPS13A, DNMBP, C19orf53, SLIT2, OSBPL3, TBL2, ARF1, CALD1, SLC30A1, CDC42EP1, SGPL1, DIAPH3, RACK1, PARP1, RPS23, IQGAP2, MYO9B, ZBTB1, STK38, OSBPL9, EIF4B, AGK, TAGLN2, SPDL1, DLGAP5, VCPIP1, FLNB, TOMM70, MYCBP2, LARP4, AAK1, LNPEP, HSPA9, SNRNP200, PRPF8, RBM39, SLC6A9, RHOA, ARHGAP17, SLC38A1, PPFIA1, MYO10, RABL3, NAP1L1, PLS3, RPL32, EXOC2, BPTF, DAXX, RPS16, PRDX1, EIF2AK3, RAN, NCOR1, MDN1, AHCTF1, PKM, RAB10, CANX, ACBD5, TBR1, RPS27L, HDAC5, HSP90B1, ABCF2, COPG2, CDC42BPB, DDX27, EFHD2, RAF1, RAPGEF6, HK1, EXOC5, ARHGAP23, HLCS, PTPN23, CDK12, MAP1B, NOP58, TBC1D4, CHD7, HELZ, CNOT12, HSPA5, ROCK2, CACYBP, PDLIM4, IARS1, DDX54, C1QBP, RAB11FIP1, HYOU1, FLNA, EPRS1, LEMD3, PCBP1, TPR, KPNB1, OGT, SMCR8, CKAP4, CD2AP, RPL26, RPS26, HGS, CCDC47, LARP1, RRP1, AAMDC, PARD6G, RPL36AL, UBXN4, CDC42BPA, TOMM20, H2AC14, SH3PXD2B, HDLBP, ACBD3, BRCA2, HSPA1B, SH3RF1, RSBN1L, METTL13, SLK, LSG1, UBIAD1, PRKCD, EIF4G2, NSDHL, MIEF1, SLC1A5, FRG1, TUBA1B, XPOT, ALDOA, MYO18A, LRRFIP1, SH3D19, AKAP1, PPIA, ASPM, CIP2A, SPCS2, CEP85, G3BP1, PTPN1, SLC6A8, SEMA4C, RPL21, UBAP2L, GPATCH4, ELP4, RPS4X, IRS4, PDZD8, FANCD2, GOLGA2, ARL1, SLITRK5, UBE2J1, SURF6, AVL9, NOP56, ARL6IP4, TOR1AIP1, SLC12A2, WDR6, MYO5A, HBS1L, DCD, MICU1, HUWE1, IPO9, PDIA3, CTNND1, PRKCH, DIAPH2, PCBP2, SF3B1, TECR, ARMC10, ZNF598, LETM1, DHX9, NUP214, UBN2, RPS20, ATP2B1, MAGED2, UTP20, RPL7, TMEM135, MTFR1, FKBP8, CD99, SPICE1, HNRNPK, ATP2B4, ATXN2L, BAX, AKAP12, HK2, STEEP1, SRRM1, DENND4C, ATG2B, SERBP1, HAUS6, SEC16A, EIF4G1, H1-0, OCIAD1, DYNC2I1, KIF14, RPS7, PHB2, SYNJ1, SPART, NUP153, STMN2, SMPD4, ARL6IP5, TTC3, RPL10, ELOA, SCYL2, KNL1, PHACTR4, PHF8, MARCKSL1, ARHGAP35, RPL18, YKT6, FTSJ3, RABL6, RPS2, TMA16, ESYT2, MACF1, UBE2M, SCFD1, ZCCHC17, MARCKS, RPL26L1, APBB1, ERCC6L, MTARC1, MAOA, RPL22, SYNJ2, RTN4, VPS13C, PAICS, RBM25, SEC24B, RPS18, LTN1, RAI14, CHMP2B, SLC3A2, TUBA1A, LYPLA2, XPO5, LAS1L, RAB43, CSTPP1, GPAM, RPL3, MED1, GOLGB1, RHOT1, ZC3HAV1, YWHAE, CSDE1, JAK1, RPL4, IRAK1, SAR1B, ADD3, DENND4A, IMMT, RPS3A, EIF4ENIF1, RAB29, MAP7D3, NUMA1, RPS27A, TAOK1, HCFC1, GAPDH, CHD4, STIM1, SCRIB, UPF1, RIOK1, RPL36, AGAP3, H3C1, PGK1, SEC61A1, RPS3, BPNT1, MTR, PDLIM5, LBR, CRYBG3, RRP1B, GNL3L, RPN1, USP15, TRIM28, MFF, LUC7L2, RPL15, EMSY, RPS25, TIMM50, CLCC1, EPB41, ATP5F1C, JMJD1C, SRPRA, NISCH, GOLGA5, DSP, MAGED1, LRPPRC, FKBP4, SLC26A6, USP32, HMOX2, SEC62, LDHA, BAIAP2, MTARC2, FUNDC2, RPS5, RPS14, CEPT1, DCP1A, NOM1, TAB2, RAB11B, ARHGAP32, MIA3, PRDX3, ATAD3A, TCOF1, ANKRD17, ECD, RANBP2, PAK2, CWF19L2, MCL1, SRP68, TXN, SGO2, TMEM109, PNPLA6, ABCF1, POLR2A, SLC25A5, ANKHD1, AIFM1, SSRP1, IQSEC1, PDLIM1, FLNC, VCP, CC2D1A, EPB41L5, SNAP29, TXNL1, TTK, TAOK2, DNAJB1, RPL13, TMF1, RPL34, COXFA4, PDCL, KNOP1, COPG1, KIAA0319L, SDAD1, RANBP1, MTHFD1L, ATP2A2, GEMIN5, AFG3L2, PEX3, PAPOLA, USP14, TPD52L2, FAM171B, GIGYF2, GOLGA4, LIN54, DDX21, CFL1, RSBN1, GNL2, NFXL1, PHF6, TSR1, VAPB, ACSL4, RPL37, CHMP7, PPIB, NRDE2, CDV3, HNRNPA2B1, SRRM2, CEP170, NAP1L4, ACSL3, PIK3C2A, RPL6, CDKAL1, AKAP17A, EPS15L1, CLINT1, ESF1, RPS9, RAPGEF2, TBC1D15, VPS13B, PALD1, NEK9, PGAM5, PRRC2C, CDK5, EBNA1BP2, SLC25A6, ITGB1, MRTFB, H1-4, ENO1, AGAP1, ATPAF1, CAAP1, RAP2C, DNAJC16, USP30, ERCC4, PRDX6, HSP90AA1, MRPL34, WWOX, CNN2, RPL27, SEC24A, RPL24, VPS13D, RPL23A, ARRB2, TSC1, RPS19, CCDC43, CEP350, SEC23IP, TBC1D10B, NUMBL, TFRC, PHLDB2, PRPF40A, LRRC59, IARS2, EIF4A1, ZBTB33, STMN1, PLEKHG4, DVL3, EIF4H, RPL8, SSR1, RPS27, PRR11, MAP3K21, PFN1, ARHGEF40, BRAP, CDC42EP4, CDC42EP2, SPAG9, SMC1A, POR, SON, RPS10, BAG3, TACC1, FNDC3A, CHD8, PEX14, RALGAPA1, MICAL3, RPL36A, FHL1, NAV1, EEF2, RPL35, ZMYM1, WDR3, SCAF1, MYBBP1A, TMPO, MCM3, SLC4A7, RPL17, RPL11, RIF1, IQGAP3, MICU2, TIMMDC1, GGA3, RAB11FIP2, ZYX, DNM1L, HACD3, HSPH1, TMX1, PDIA4, OCRL
Column: elife-45916-supp4.xlsx-Cdc42_QL-Gene_NAME
Caption: and 2, and the data used for the plots in Supplementary files 3 and **4**  Volcano plot data from mass spectral peak intensities from MitoID with GTPases of the Rho and Ras families.For each GTPase form indicated in the tabs, the LFQ intensities of every protein found in at least two of the triplicates was compared to the values obtained with the GDP forms of all GTPases by using the Perseus platform. The difference, expressed as log2 of the ratio, and the P-value for the significance of the difference are shown, with these being used to generate the volcano plots shown in the figures. Also shown are the WD score for each interaction as obtained from analysis of spectral counts. Excel (.xlsx) file

Genes (999): PPP1R12A, MACO1, HBS1L, NAT10, NUMA1, NAP1L4, ACTG1, PREB, TBC1D2B, GTF2H1, CEP78, PRKCD, CWF19L2, EEF1G, SLC1A5, GGA3, AP2B1, SEMA4C, DOCK1, PEX3, GULP1, INF2, RPL32, RPL26, PDCD5, SRP68, JMJD1C, ABCF1, TEX264, RAB3GAP2, ARHGAP21, OSBPL8, RPL24, SFSWAP, FHL1, PTPN11, DDX10, TANC1, PTK2, RUVBL1, C1orf35, EIF4A1, UBAP2, SPAG9, PRKDC, LUC7L2, CEPT1, RRP12, REPS1, FKBP4, SHMT2, EHBP1, ESYT1, USO1, ASCC3, RPS6, GPAM, MARCKSL1, CDV3, DNAJC1, CPSF3, AMOT, RPS4X, H3C1, CEP170, VDAC1, DDX21, RAB3GAP1, OCIAD1, TBR1, PDLIM7, NAA50, MUC19, SNAP23, LUZP1, NDC1, ELP1, USP5, MYH9, ANKLE2, TJP1, MTARC2, MAP4, RPL38, CYP51A1, MICU1, GPATCH8, AGAP3, PEAK1, TANGO6, YTHDF2, TAOK2, MTR, PALD1, FASN, WDR44, DDX24, MAGED1, ABCD3, NDUFAF4, MTMR6, RPL36A, PLD6, DHRS7, RAB5A, MIGA1, STK39, HACD3, PLEKHA1, ARCN1, TIMM50, TMEM9, NME1, USP15, POLR2B, RPL31, CHERP, WARS1, HSPA4L, DSG2, EZR, CXADR, RAB11B, SCFD1, HSPA8, TCERG1, PKM, CNOT1, MAGED2, ZNF598, FAM135A, SYAP1, NME2, AGTPBP1, PGRMC2, TECR, RAP2C, MTFR2, HELZ, ST13, PAPOLA, PIK3C2B, RIOK1, GORASP2, GTF3C1, SLC19A1, PIK3R4, MYO6, SNX3, VAMP3, TES, CYB5R1, MTFR1L, ARHGAP35, NSFL1C, DDX46, PFN1, RANBP3, SAR1B, COPA, EFHD2, ERC1, ARHGAP32, CCDC43, SNRPE, YTHDC2, STMN1, VKORC1L1, MRTFB, CIP2A, HUWE1, CACYBP, ARL3, ARL1, RRBP1, PSMA4, RPL26L1, AIFM1, RAB11FIP5, ACACA, USP10, EIF3G, TFRC, UBIAD1, MCCC1, KIAA0319L, SRPRB, LIMD1, AHNAK2, ARHGAP31, MAP4K4, DDRGK1, GNL2, UBE4A, STBD1, PRPF6, RPS27L, BAG3, MFF, AFG3L2, TACC1, PRKD3, COXFA4, DNAJA2, USP32, GPATCH4, USP7, METTL13, RPL28, TTF2, PRDX4, DVL2, EPB41, SNX9, MYO1E, ASPH, DENND4A, AGFG1, RRP1, AKAP12, RPS29, RPS20, DAB2IP, RAB1A, CHMP2B, CENPF, CHD6, NACA, SEC24B, CYLD, GCC2, PRXL2A, CLCC1, FLNA, NAV1, CRK, PARP1, EIF4ENIF1, STAU1, RPL3, HNRNPD, SMC4, EPB41L2, TSC2, TMEM33, AMER1, PICALM, RPS13, MTMR1, CPT1A, MAOA, NTPCR, LLGL1, RHOT1, LATS1, GAK, PTDSS1, ARF1, HLCS, PASK, TMF1, WASHC2A, MIA3, EMSY, TPR, RPL22, MAP7D3, HDLBP, DSC2, ATP1A1, POLR2A, SRPRA, SCYL2, SF3B1, ATG2B, PCCA, DRG1, CISD1, EIF4G2, RPS27A, CASKIN2, ACBD5, SEC61A1, RPL36, HSP90AA1, MTHFD1, CBR1, COPB1, HSP90AB1, EIF4B, RPS7, TPD52L2, RPS9, KIF11, BCAS3, DOCK11, AGK, WDR3, SH3D19, ACACB, FAF2, FNDC3A, STEEP1, TEX2, TUBB, SPEN, LRRC59, HNRNPA1, CTNND1, SEPTIN9, RARS1, DYNC2I1, ARL6IP5, C19orf53, DLGAP5, ALMS1, PHACTR4, RRP1B, ALDH1B1, THOC2, SCML2, ZC3HAV1, RPL27, CHMP5, PLA2G4A, RAP1GDS1, PEX1, SRRM2, CNN3, COPG1, CD2AP, MRE11, AAMDC, BCR, RNF123, CEP192, PABPC1, MTHFD1L, LYAR, ATPAF1, WDR77, ARMCX3, WDR6, VDAC2, SNX2, GEMIN5, HSD17B12, RPL17, SNAP47, SCYL1, ZNF318, LTN1, PFAS, RPS18, NPM1, NAP1L1, TTF1, CDCA3, SH3PXD2B, RASAL2, EPS15, RPS26, DSP, YEATS2, RNF213, DHX16, TUT4, RAB11FIP1, RACK1, SLC30A1, SGPL1, TBL2, AURKAIP1, PTPN13, XPO5, ACAT1, EXOC3, TIPRL, SLC16A1, ZMYM1, ZFYVE16, LDHA, PES1, IGBP1, VCP, SLC25A6, MTX3, GOLGA5, SH3RF1, RAB3D, MLX, KIAA1671, GOLGB1, ARGLU1, HK2, DIAPH2, CAD, TRIO, RPL27A, NUP153, G3BP1, SLC12A2, NUMB, SEC63, TUBA1B, ROCK2, MAVS, MDH2, DOCK9, IPO9, TOR1AIP1, TUBA1A, DHCR7, SLC26A6, SEC24A, MYCBP2, FANCI, SNAP29, SSR1, VAPB, SLC6A15, CISD2, DBNL, ABCC5, RPL8, TANC2, DAXX, DIAPH3, ARHGEF40, HM13, NOP56, ATP2A2, KNL1, GPRIN1, ECD, DDX54, HSPA9, VAMP7, POLA1, LMAN1, VCL, ZC3H7A, PRDX1, RAC1, KNOP1, SMARCA4, PDIA3, SMCR8, PHLDB2, RPS12, MRPL34, HAUS6, ARFGAP1, TTC28, SLC38A1, ESYT2, PTPN1, CD99, CLINT1, HSPA6, MYO9B, SYNJ1, MCM3, DCD, NCAPD3, FAM114A2, EIF5, NUP155, NONO, MYBBP1A, RAB6A, KTN1, BOD1L1, APC, TDRKH, NEK4, PYGL, PLEKHF1, PDAP1, LRCH3, R3HDM1, SLC12A7, DVL3, PLCH1, TMEM87A, STX5, ERCC6L, PIK3C2A, ARRB2, RANGAP1, SAP30BP, CCT6A, RPS3, CEMIP2, SEC61B, RAPGEF6, ARPIN, ZC3H11A, SDAD1, TRIM28, DDX27, CBL, RPS11, H1-4, HNRNPK, PDXDC1, RPS15A, RPL18, HMOX2, TRIP11, KDM3A, EPB41L3, FAR1, SCAMP3, RPL23A, RBSN, H4C1, RPN1, MYO5A, RANBP1, ATP2B1, BPTF, DST, SF1, SON, VPS13A, PCBP2, ATXN2L, ETFA, LARP4, RBM26, RPL37, CDK5, FHOD1, CRKL, GNL3L, ACBD3, GART, SBF1, INPP5F, EBNA1BP2, EIF4H, ARHGAP1, TMCO1, CORO1B, RANBP2, LARP1, RPL23, ENO1, NF1, ABCF2, OGT, CAMLG, NPLOC4, GIGYF2, CHD8, RPAP3, DLG1, PRDX6, PSMD4, CDC37, RBM27, RPL21, PHGDH, TBC1D4, GTF2I, DPYSL4, MTDH, MXRA7, UBA1, CPNE8, ZYX, ATG3, TOMM20, AKAP9, PPFIA1, CC2D1A, MON2, CAMSAP2, AP3D1, ITSN2, NUP214, NCAPG, SLC33A1, RPL19, GDAP1, DHX15, SLC4A7, XPOT, CHML, UTRN, SLC6A8, DNAJC7, PRRC2C, EMD, EPHA2, CFAP36, ALDH3A2, NOC3L, CPSF6, EEFSEC, EIF4G1, RAI14, SRRM1, HSPA1B, NEK9, TCP1, RPL37A, AFDN, TAB2, SMG7, KIF16B, VPS13C, HACL2, BUB1B, STMN2, ZNF281, RPS27, VMA12, STIP1, RAB8A, RAB7A, FERMT2, PCNP, BET1, PPFIBP1, ARHGAP5, PDZD8, CCDC47, PEX13, CKAP4, BSDC1, VANGL1, CCDC88A, ANKRD17, WDR41, DNM1L, TTK, SLC38A2, WIPI2, COPG2, KIF1C, FKBP8, BTAF1, PKN2, KDM3B, SURF6, RPL36AL, RAPH1, TYK2, CSDE1, SLC25A46, NUDC, DDX52, FMNL3, RPS25, ATAD3A, PDCL, AGAP1, ACSL3, IRAK1, NECTIN2, SMAP2, CNOT12, PHF8, RNASEL, USP30, PTRH2, RAB21, SEPTIN7, GOLGA3, MICU2, ANXA2, WDR11, BCL2L13, CCT4, ATP5F1C, LETM1, TAGLN2, VPS54, FAU, RAB29, UBXN4, RAD50, U2SURP, SLC1A3, ANKHD1, RHOA, RPL10, FLNC, PRDX2, ARHGEF18, CDK12, PCNT, SLC39A10, AUP1, DNMBP, CDK11B, STRAP, RABL3, ERBIN, DHX29, NOM1, RICTOR, RAB23, RPL4, SLC25A5, CDKAL1, TOP1, SMC1A, ASNS, PEX14, FIGNL1, RHEB, TLN1, PLEKHA5, FLNB, AHCYL1, RAB11FIP2, DENND4C, DOCK7, RPS2, OSBPL9, AHSA1, KIF5B, SLC25A3, BBX, PRPF40A, SND1, CHD4, ARHGEF12, RPL6, BRCA2, CHMP4B, DIS3, PRSS3, YKT6, ADD1, SYNE2, GARRE1, EXOC2, RABGAP1, TBC1D15, NUDT5, SEC23IP, EIF4G3, UBAP2L, H1-5, N4BP1, PRKAR2A, CANX, PI4KA, H1-10, CHD7, NCOR1, PIP5K1A, SYNJ2, HNRNPU, HK1, MAP1B, PTPN23, NCK1, RPS14, HCFC1, C2CD5, CALD1, CFL1, EMC8, CCT8, PNPLA6, MTFR1, RPS24, SPAG5, WWOX, RABL6, TTC3, CDC42BPA, RPL15, PIKFYVE, TOX4, LYPLA2, NISCH, OCRL, SLC7A5, HSPH1, PDLIM5, APBB1, EPHA3, UBE2J1, SERBP1, XRN1, CHMP7, CTTN, CYB5B, RPS8, AKAP13, TOM1, RAB10, RALGAPA1, BPNT1, EIF3A, SGO2, BAX, SH3GL1, TOMM70, RHOT2, MARCKS, AAK1, TSC1, IRS4, AASDHPPT, NOTCH2, SLITRK5, KIF7, EXOC4, TBC1D10B, PAK4, NSDHL, SLC3A2, VCPIP1, RPL29, FUNDC2, UBE2M, MYO9A, UACA, RPL11, MYO10, PEX19, PRUNE1, TMX1, NOP58, PRRC2A, CIAPIN1, CDC42, MACF1, TXNL1, PRDX3, ANKRD26, BOP1, NDUFA8, RPS16, TMPO, HDAC5, DOCK6, RAPGEF2, OSBPL6, MIEF1, FAM91A1, GCN1, RPL35, UPF2, C11orf98, PAICS, PLS3, PDLIM1, H2AC14, UPF1, RTN4, ARHGEF2, GNL3, HGS, LRRC57, RIF1, H1-0, EXD2, MRPS12, HSPA5, BRAP, MSH6, SEC62, JPH1, EIF5A, UNC5B, DNAJB1, DCP1A, LRCH4, PGRMC1, MTARC1, TUBB4B, KEAP1, BAIAP2, STAT3, STIM1, ARMC10, RPL13, RPS3A, CDC42BPB, WNK1, VPS13D, LRBA, TNRC6B, STK38, SLK, MDN1, VAPA, CKAP5, EPS15L1, MCL1, ARHGEF11, PHF6, MICAL3, PEX11B, TUFM, PLS1, SCRIB, TTC1, SPART, FRG1, SCAF1, AKAP17A, GTPBP4, ARFIP1, ARHGAP23, RPS23, SEC16A, ARFGAP3, COPB2, CDK5RAP3, JUP, TMEM131, ANK3, LBR, FTSJ3, ITGB6, UNC13B, UNC45A, CRYBG3, HSPD1, OSBPL3, LEMD3, PPIA, LRCH1, CLMN, OLA1, MTX2, INPPL1, SNX1, TP53BP2, SNRNP200, AHNAK, IGF2R, ERCC4, SPICE1, ITGB1, IQGAP1, DDX18, IARS2, SLIT2, SUGT1, UTP20, CTPS1, FANCD2, PDLIM4, SPCS2, KIF14, BNIP3, IFIT5, GOLGA2, SCAMP1, ATP5F1B, GOLGA4, NUMBL, AVL9, CORO7, PCBP1, DVL1, ADAMTS1, DDX3X, ADD3, SPDL1, DDX17, RPL34, TIMMDC1, MED1, CPD, TP53I11, ELP4, EPRS1, GAPVD1, PC, ACSL4, ROCK1, USP14, NUCLEOLIN, LRCH2, TMEM109, GAPDH, VPS13B, LIN54, RAN, LNPEP, TCOF1, AHCTF1, SMAP1, EPB41L5, LDHB, EIF5B, ANKS1A, EEF2
Column: elife-45916-supp4.xlsx-Cdc42_SN-Gene_NAME

Genes (804): NAT10, MAOA, BCL2L13, ZNF512, SH3RF1, PRSS3, DPYSL4, HDLBP, GIT2, BBX, MYO9A, NUDT5, BNIP3, LIN54, PIK3C2A, IQGAP1, CPT1A, PEX1, TSC1, MXRA7, ENO1, CTTN, NOL9, EMD, ARF1, TCP1, NUDC, PCNA, STIP1, RAB11FIP1, STIM1, RPL8, PYCR2, TOMM70, SLIT2, RANBP2, ESF1, RASAL2, CIAPIN1, RHOT1, RABL3, DNAJB6, CEP295, ATAD3A, ARHGEF40, POLR1E, RRP1B, RPN1, MAP4, TIMMDC1, KIF15, EXD2, ARHGAP35, STMN1, SNAP29, MRPL14, DCD, NOC3L, POLR2A, NAP1L1, ARHGEF11, RAP1GDS1, TUBB3, MYO9B, ELAC2, ARHGAP31, ZC3HAV1, STAT1, CBR1, CDK1, ARHGAP39, EPB41, KIF1C, BIN3, PPP1CC, CYFIP2, NKAP, SURF6, RPL36, DDX27, SYNJ2, TBL2, SSBP1, SEC62, KIF14, PGRMC2, AAMDC, ANKHD1, BRD7, PARP1, HNRNPD, SH3GL1, NIFK, SPART, ZNF318, OSBPL11, GDAP1, ROCK1, MTARC2, EGLN1, TXN, EXOC4, NUP153, PRRC2A, VBP1, UBN1, FUNDC2, PTPN13, DIAPH2, ZYX, PDLIM1, DIAPH3, RRP12, IGBP1, CISD1, CRK, CDC42EP1, DOCK9, CCDC59, GORASP2, RPL3, SEC61A1, DNAJC7, SPOUT1, YWHAQ, TMF1, CKAP4, MRPS12, PTPN1, PRKAR2A, CYB5A, SLC38A1, G3BP1, MAP7D3, DGKE, DDX41, AHSA1, SEC24B, ERAL1, HSP90AA1, GOLPH3L, ARL1, ALDH3A2, ALDH18A1, RPS3A, RACK1, LETM1, CAPZB, HSPA8, ARHGEF12, NUP155, PPP2R1A, PRXL2A, MTHFD1L, ATP5F1B, RUVBL1, PRPF6, PRKDC, CHMP2B, RPS5, EPB41L5, SGPL1, CYB5R1, CDC23, RPL37, NHSL1, ABCD3, RAB29, RIOK1, SSR1, ATP1A1, SLITRK5, RPL36AL, EPRS1, ANKRD26, DIMT1, MARCKS, TMEM109, IRS4, DOCK11, CDK12, BOP1, PDLIM7, RBM33, ARHGEF6, DVL3, ELP4, BCR, AURKAIP1, CHD4, IQGAP2, PRDX6, NAP1L4, LUC7L2, SLC7A5, MIGA1, CEP85, PCBP2, CHD8, HSP90AB1, EIF5, CNN3, CNBP, MCM3, ARF4, ANKRD17, DNMBP, PHGDH, RPS6, OSBPL6, AGAP3, ALMS1, TPD52L2, PES1, CNN2, RABL6, SUCLG1, PEX11B, CISD2, UBXN4, ESYT1, RPS11, CASKIN2, RPL7, RPS20, AASDHPPT, HSPA5, TJP2, SMC1A, GSTP1, RPL37A, APBB1, PAICS, MRTFB, TUBB, CHMP4B, MICU2, ZNF146, ANKS1A, ALDH1L2, H1-5, AGAP1, TOMM22, LRPPRC, KIF7, PCNT, EIF5B, DHX29, GTF2H1, PGRMC1, SRPRB, HSPA9, TTF1, ZBTB10, DDX18, RPL38, PKN2, STMN2, TANC1, ABI1, PRRC2C, TOR1AIP1, RAB7A, DHCR7, PLD6, ANXA2, EIF4G2, EIF4G3, ARMCX3, MAGED2, CAMLG, TNRC6B, ERC1, NF2, GPN1, NSFL1C, TES, AMER1, VPS13D, PC, STEEP1, H3C1, DDX3X, MTARC1, SYAP1, DDX24, PRDX1, SLC38A2, TARS2, SRP9, TAGLN2, SPCS2, SLC6A15, PHB2, RAB11FIP5, PRDX3, RBMX2, FRG1, KNOP1, EHBP1, FASN, SF3B1, NOC2L, C1orf198, FERMT2, SPAG5, TBC1D5, LDHB, VAMP7, MYO6, SLC12A2, EIF4G1, ARHGAP5, INPPL1, PPP1R12A, ARHGEF18, TBC1D2B, RPL14, RPS23, RAB6A, DAXX, RPL36A, ARFGAP1, HSPA6, BCAP31, RPS24, RPL11, RPL22, MLX, BSG, RPL26, BRAP, PPIA, NACA, ARPIN, MAVS, NDUFA8, SLC1A5, ACTG1, NKAPD1, RPLP0, GAPDH, SNX1, RPL23A, RAB1A, PHLDB2, DOCK7, MARCKSL1, RTKN2, MIF, TMA16, EXOC1, ARL6IP5, DDX52, ARFGAP3, PDCD5, RPL29, PLIN3, NOP16, RPL13, MTX3, MTX2, RPL27, HNRNPA1, CCDC85C, LBR, CUEDC2, TAB2, EIF4H, LMAN1, AGFG1, ITGB1, WDR77, PEX3, RHEB, CYB5B, RAN, BRCA2, VAMP3, ESYT2, RPS26, TBC1D15, AMOT, GULP1, RPL31, GOLGB1, EIF5A, FHL1, PALD1, TUBB4B, H1-4, CSDE1, RNF214, AFDN, COPG2, TEX264, GEMIN5, CCT3, RAB10, RPS9, AGTPBP1, GIT1, CRKL, TOP1, IQGAP3, CSTPP1, PRPF40A, AKAP17A, RPL28, CCDC25, HSP90B1, HACD3, MRPL34, PKM, RPS29, GNL3, CWF19L2, RPS16, LRBA, TXNL1, ZCCHC17, RHOT2, XRN1, NOP58, RAI14, GARRE1, PLEKHG4, DENND4A, RPL7A, PLEKHA1, UBAP2L, NOP56, HNRNPK, COXFA4, AHNAK, HCFC1, AAK1, ARHGAP32, ACBD3, TUBA1A, SON, TP53I11, UACA, OCRL, EEF1G, GTPBP4, FAM114A2, VANGL1, PHLDB3, PFN1, H2AC14, RACGAP1, WIPI2, UBTF, RPL4, HK1, ATP5F1A, PARD3, TAOK2, LYAR, CEP78, ARCN1, SERBP1, RPS25, MDH2, AGK, CYFIP1, HSPA1B, MTFR2, ALDOA, ARFIP1, CCT5, SGO2, RPS27, STX5, C11orf98, TUFM, ARHGAP1, CCDC43, RPL23, CLINT1, BAG3, PRPS1, RPL27A, KIAA0319L, DSG2, MFF, LDHA, NSA2, ABI2, CIP2A, SNAP47, RALBP1, UTP20, CDCA3, NCK1, CNP, RPL18, PAK2, GOLPH3, DAB2IP, GCC2, RPS10, ABCF2, UTRN, CHMP7, ATP5F1C, GLUD1, TCOF1, ARFIP2, OCIAD1, RPL26L1, MIEF1, IFIT5, ACACA, SF1, ATP2A2, LEMD3, FKBP8, IRAK1, ATPAF1, NTPCR, COG3, HAUS6, TOMM20, CEP350, NUMBL, RPL19, YTHDF2, ANLN, TDRKH, H1-0, RPL6, CD2AP, ZC3H14, EEFSEC, SLC25A6, YKT6, GNL3L, RAB11FIP2, SYCP1, TECR, CBARP, MYH9, SEPTIN9, SLC25A3, SLC4A7, XIAP, GAPVD1, DPM1, SND1, CYB5R3, CD99, ABCF1, CDC42BPB, NUMB, MYBBP1A, GALK1, RPS19, RPS27L, NME2, ACACB, NONO, MTMR6, EZR, GOLGA4, HBS1L, SMG7, RPL34, LONP1, DVL2, RPL35, PCBP1, TMX1, DMD, PICALM, CCDC47, CEP55, WASF1, VMA12, EPB41L3, RPS8, WASF2, EMSY, SLK, NOM1, PEX13, ANKRD11, RRBP1, ROCK2, SNX9, RTN4, VAMP4, MIA3, CHD6, UBIAD1, TMEM135, TTC28, BAX, UBE2J1, TIMM50, TIPRL, LRRC59, CHMP5, VCPIP1, FMNL3, CKAP5, FAF2, EEF2, SMAP2, TLN1, MRE11, SUGT1, HELZ, SEC22B, SCYL2, RANBP1, EIF4A1, SEC16A, NPM1, CDC42BPA, AIFM1, SLU7, RPL12, RPL21, STK38, PEX14, LAS1L, MTFR1L, ARHGEF7, RAD50, RAC1, MAP1B, PDCL, NUMA1, ESPL1, MCCC2, USP30, CORO1B, DYNC2I1, SNRPE, DDX17, CSRP2, PCCB, RPS15A, LIMD1, RPL32, GPAM, PCNP, ZMYM1, EPS15, DBNL, HMOX2, TBC1D4, DYNC2I2, EPS15L1, LYPLA2, XPOT, CLCC1, NDC1, IGF2R, PLEKHF1, CACYBP, SAR1B, GOLGA5, ARMC10, ARL6IP4, HSPD1, TCERG1, RAB21, SCAMP1, RPL10, RAPH1, PABPC1, CCDC88A, ABR, ETFA, ARGLU1, VCL, AKAP12, PDLIM5, H1-2, LRRC57, FHOD1, RPL15, TRIM9, GIGYF2, UBE2M, PREB, RAB23, RAB33B, RPS2, BPNT1, FARSA, SMAP1, PEX19, PDZD8, TACC1, PPIB, ATXN2L, ST13, TRIP11, NME1, SSR4, DNM1L, RRP1, ATG2B, WDR41, TTK, TBC1D10B, MTFR1, RNASEL, MGA, SLC25A46, MTDH, EFHD2, POLR2B, RPS12, ATAD1, GPATCH4, YWHAE, SMCR8, JPH1, C1orf35, RPS4X, RPL18A, AP3D1, PNPLA6, RPL17, PCCA, CXADR, TMPO, RAPGEF6, CCT8, PGAM5, RPS3, TYK2, LARP1, SDAD1, FTSJ3, KNL1, CALD1, CKAP2, RPS7, TPR, RPS13, RAP2C, EIF4B, HUWE1, EPB41L2, SEC61B, FAU, RPS18, WWOX, MCCC1, H1-10, PIP5K1A, RPS21, SLC25A5, SWAP70, WASF3, RPS14, SPICE1, ACAT1, STBD1, SLC3A2, SKA3, RSBN1L, RBFA, OSBPL3, CFL1, MAGED1, NHSL3, BLM, ZNF598, DNAJB1, TTC3, TANC2, RPS17, CEP192, AFG3L2, ELOA, CEP170, STX12, ACADM, PRDX4, VAPB, RPS27A, DTWD2, RPL24, PHF6, AKAP1, RAB11B, TUBA1B, UBAP2, SNX4, EIF4ENIF1, FLNA, KTN1, ACBD5, ARHGEF2, KIF13B, YEATS2, VDAC2
Column: elife-45916-supp4.xlsx-Rac1del_QL-Gene_NAME

Genes (792): CYB5R1, DDX52, RPL29, MTX3, H1-2, EGLN1, CHD8, ACTG1, RPL10, KIF5B, RTN4, CSNK2A2, AAMDC, FKBP8, NUMA1, HSP90B1, RRP12, RBM25, AGK, IDH2, RRBP1, AFG3L2, RPS25, RBMX2, GULP1, RAB11B, HK2, EIF4A1, TPR, PHF6, SNX1, DDX18, RPL34, MTFR1, RPL24, CYB5B, MLX, TUBA1A, KTN1, SUGT1, MAGED1, GNL3, RPL26, SMC1A, PNPLA6, TMEM109, RPS9, GTPBP4, KPNB1, PHLDB3, KNL1, EPS15L1, PARP1, MAGED2, CRKL, TXNL1, SMAD3, DBNL, SH3RF1, TACC3, VCPIP1, DDX24, EEFSEC, SEC61A1, NOP58, PEX14, MRTFB, CXADR, AGFG1, SLC7A5, FAF2, ALDH1B1, VRK2, ENO1, CEP350, RPS12, SMCR8, OSBPL6, UPF3B, PRPS1, OAT, SNAP23, ARHGEF2, DDX41, MAOA, IARS2, DOCK7, IFIT5, SLC25A3, ANKRD11, PAICS, AUP1, RPS11, GTF2H1, NUFIP1, SLC12A2, JPH1, ATP1A1, NCK1, ARFGAP3, ANXA2, WDR3, ZNF512, RPS19, DNAJC7, GCC2, ZNF598, KPNA2, MIEF1, AGTPBP1, EIF4ENIF1, MTFR2, TMCC3, GOLPH3, HSD17B10, SAP30BP, PTPN1, TMF1, GNL3L, PDCD5, RPS17, EPB41L3, ZNF281, HSPA6, ARL6IP5, RPS26, NF2, GOLGB1, LARP4, STMN2, TMEM9, LRCH4, RPL3, MCAM, RPL36, LIMD1, STRAP, SPOUT1, NBR1, PCK2, HNRNPD, MFF, HNRNPA2B1, H1-0, TAOK1, RPL13, GNL2, LIN54, STAT3, JAK1, PRDX3, LUC7L2, DDX10, ADAMTS1, BBX, TAGLN2, SDAD1, SCRIB, DAXX, SLIT2, PCNA, IGF2R, CDK11B, ARL1, MPRIP, RPL4, C1orf198, CYB5R3, RANBP1, TOMM20, ACBD3, TACC1, RAN, MICU1, ARCN1, RPL26L1, RAB21, LYAR, DLG1, RAI14, DOCK11, PGK1, DHX15, NAP1L4, PEX19, BCL2L13, ARFIP1, OSBPL8, COPG2, ATPAF1, AP3D1, SURF6, RPS20, EPS15, ZC3HAV1, PLIN3, PPIB, OGT, CDCA3, ITGB1, NSFL1C, TDRKH, NT5C3A, ESYT2, YKT6, EXOC4, MIGA1, VDAC2, BNIP3L, NKAPD1, KNOP1, MCCC2, RAB6A, PRDX1, XPOT, BCR, KEAP1, PRDX2, NME1, EPB41, RPL27, TMA16, RPL7A, CISD2, RPL28, RPL38, CACYBP, NIFK, FAM114A1, FAU, ARHGAP32, EXD2, APBB1, EIF2B4, GIGYF2, EPB41L5, ESYT1, RSBN1, NUDC, NOP56, RPS23, PLEKHF1, HAUS6, WDR77, DENND4C, ACAT1, SART1, SLC3A2, SLC6A15, MTHFD1L, PRSS3, S100A8, RAB29, CALD1, SERBP1, ABCD3, CORO1B, AASDHPPT, PRDX6, TRIM9, WDR41, PEX3, RAB1A, KIAA1671, TRIP11, CSDE1, PIP5K1A, BPNT1, CNP, MIA3, MRPL14, RHOT2, N4BP1, OSBPL3, TOR1AIP1, PES1, MTHFD1, TBL2, PHF8, CD2AP, COG3, DTWD2, RPL8, ACADM, MRE11, EXOC2, GCDH, PCBP2, HELZ, RPL27A, LDHA, GAPVD1, MTERF1, DPM1, RPL36AL, MTARC2, CFL1, PSMD4, HDLBP, PRKAR2A, UBTF, XRN1, PRUNE1, RPN1, PDLIM4, AFDN, ESPL1, STIP1, ANKRD26, DHCR7, NUMB, RABL3, ARMCX3, VPS13D, PREB, DNAJA2, TOP1, C11orf98, ANKHD1, PKN2, PFN1, DOCK1, DST, H1-10, BSG, DIAPH3, AHNAK, ARPIN, RPL36A, RNF214, SLK, NSA2, SND1, DOCK9, HBS1L, PC, LRRC57, SEC62, EMD, RPS13, RPS2, HNRNPH1, HNRNPU, GALK1, CDC37, EHBP1, CWF19L2, RPS15A, MCL1, CKAP4, PHLDB2, RPL22, GPATCH4, RPL21, AGAP3, PEX13, TTC28, AMOT, TANC2, GDAP1, RHOT1, PCCA, TMEM135, DDX27, NOL7, TIPRL, ZMYM1, TBC1D10B, IMMT, ABCF1, UBXN4, HUWE1, USP30, PALD1, HACD3, PIK3C2A, PLD6, UACA, TCERG1, PGRMC2, EIF4G1, CHMP4B, ATP2A2, TOMM22, STK38, LRRC59, VAMP3, ATP5F1A, CCDC47, ATP5F1B, TUBA1B, THOC2, RPS27A, UBN1, ERAL1, ERCC4, RPS18, TUBB, EPB41L2, FTSJ3, PDLIM1, FASN, DYNC2I1, GOLGA4, SYAP1, TCOF1, PDLIM7, CLINT1, CKAP5, RPL37A, SRP9, C1orf35, RPL23A, RPL23, CHMP5, SYNJ2, FLNA, TNRC6B, CHMP2B, DDX47, TES, UBAP2L, WDR44, MCCC1, CISD1, ARF4, RPL17, HMOX2, GORASP2, RUVBL1, AKAP1, GCN1, FRG1, UBE2J1, USP15, RAB10, LTV1, AKAP12, RALBP1, RPSA, LAS1L, HSPD1, SNRPE, SMG7, SMAP2, KIF14, TTC1, DGKE, MAP4K4, LUC7L3, TYK2, PCCB, NEK4, SGPL1, ERC1, UTRN, CCDC43, LBR, PDZD8, NAT10, DHRS7, NUP155, CHMP7, GOLGA5, CEP85, AKAP17A, SUCLG1, ARHGAP35, RAB11FIP5, DVL2, HSP90AB1, ARGLU1, MRPL34, PRPF40A, CANX, RPS3A, POLR2B, EMSY, STX12, SNAP29, MCM3, CCDC59, BAX, AIFM1, MYO9B, MTMR6, RPL11, NTPCR, LEMD3, NUMBL, AKAP9, CDKAL1, TANC1, NOP16, SF1, PPP1CC, SPICE1, FUNDC2, BNIP3, SLC4A7, AP2B1, DNM1L, RPS8, FHL1, CEPT1, CEP170, POLR2A, CLCC1, CCT5, MIF, RPS3, TXN, ZCCHC17, RPS29, LYPLA2, MUC19, SLC25A46, CIP2A, DOCK5, PTPN13, AURKAIP1, SMAP1, PEX1, RPL32, ARHGEF40, TTC3, RABL6, CYB5A, RANBP2, RAPGEF6, VBP1, ARL6IP4, CTNND1, LRCH3, STBD1, STEEP1, RHEB, PHGDH, RPS16, SCAMP3, OCIAD1, CAMLG, RRP1, ELOA, TIMM50, CNN3, H3C1, RAP2C, GOLGA2, SSR1, PDXDC1, DDX54, REPS1, XIAP, HSP90AA1, AHSA1, TAOK2, SLC1A5, UNC5B, ACACA, TMX1, PRDX4, RNASEL, PRR11, FANCD2, TOX4, RFC3, RIOK1, DSP, FEN1, DYNC2I2, ALDH1L2, POLR1E, WIPI2, ACACB, PDCL, RAB7A, RSBN1L, EIF4B, PDHB, PHB2, HNRNPK, CCT4, MXRA7, RAP1GDS1, FAM114A2, UBIAD1, LDHB, GAPDH, NAA50, CTTN, CSNK1E, ALMS1, RACK1, C2CD5, PRKDC, NOC3L, CBR1, YEATS2, KIF7, DOCK6, BRD7, CEP78, UNC45A, IRS4, SNX9, MYO9A, STX5, ATXN2L, DVL3, HSPA1B, MTDH, TMPO, TEX264, GPRASP2, TTF1, H1-4, DCD, MTARC1, RPL18, RBM39, FAR1, ACBD5, H1-5, CPD, JUN, AGAP1, GOLPH3L, DNAJB6, LRCH1, VPS13A, H2AC14, SLC25A6, SEC16A, MAVS, DIMT1, LETM1, NRDE2, CEP55, RPS4X, COIL, HLCS, WWOX, HSPA5, GPAT3, NME2, RPL37, FMNL3, ETFA, UBE4A, RAB11FIP1, CIAPIN1, CCT8, RAD50, BOP1, MICU2, LARP1, ANKRD17, IRAK1, EPRS1, EIF4H, PRRC2C, SPART, ARFIP2, TUFM, SNAP47, RPS14, SYNJ1, ALDOA, RAC1, RPS5, FLNC, DDX3X, VANGL1, NPM1, PDLIM5, RBM26, MRPS12, SEC22B, PCBP1, ATP5F1C, MDH2, ARFGAP1, LRBA, ARHGAP1, ZYX, DOCK4, TARS2, HSPH1, VCL, NKAP, MAP4, NACA, UBE2M, ATAD3A, MYO10, PGAM5, PEX11B, MYH9, CAAP1, RPS6, ARRB2, TSC1, RPL35, EIF5B, DSG2, EXOC1, VAPB, ELAC2, RPL19, SCYL2, TLN1, NSDHL, CRK, PPIA, ATAD1, SAR1B, SPEN, UTP20, SEC61B, IGBP1, SLC25A5, CHD4, RPS27L, TBC1D15, ALDH3A2, RRP1B, SLC38A1, MAP1B, TCP1, RPS21, HK1, RPS24, EEF2, TOMM70, MARCKSL1, SON, STIM1, SRPRB, HCFC1, TTK, PCNT, ARF1, PABPC1, RASAL2, SLITRK5, ANKS1A, EFHD2, LRCH2, TECR, ACSL4, EIF4G2, COXFA4, SCAMP1, PLEKHA1, ARMC10, NOM1, LMAN1, ESF1, ADD1, RBFA, CPT1A, HSPA8, MAP7D3, C9orf72, EIF5, VDAC3, RAB11FIP2, FARSA, STMN1, RPL6, UBAP2, LRPPRC, ELP4, SGO2, ABCF2, RPS27, PICALM, CKB, DEK, NOC2L, TAB2, SCYL1, TUBB4B, MYBBP1A, PRXL2A, HSPA9, CCDC88A, MYO6, GARRE1, PLEKHG4, NUCLEOLIN
Column: elife-45916-supp4.xlsx-Rac1del_SN-Gene_NAME

Paper: PMC6639074 (part 5 of 7)
